Paper: PMC8518261
Source: Rummagene, which extracts columns of genes from supplementary tables. Genes are given as human symbols even where the study used another organism, and not in the table's order.

Column: 12859_2021_4413_MOESM9_ESM.csv--Gene
Caption: we only focused on the edges that the two methods disagreed on, which constituted 28**9**  Additional file 9. List of the gene interactions in the TCGA BRCA tailored graphical lasso graph that the weighted graphical lasso was not able to find. Each row contains the name of two genes whose nodes have an edge in the tailored graphical lasso graph, but not in the weighted graphical lasso graph
Genes (43): ANXA1, AR, BCL2, BCL2L1, BID, BIRC2, BRAF, CAV1, CCNB1, CCND1, CCNE1, CDH2, CDH3, CDK1, CHEK1, CHEK2, CLDN7, COL6A1, CTNNA1, CTNNB1, DVL3, EEF2, EIF4E, ERBB3, ERCC1, ESR1, GATA3, IGF1R, INPP4B, IRS1, MAP2K1, MAPT, MET, MRE11, MSH2, MSH6, NCOA3, PARK7, PCNA, PGR, RAB25, RAD50, STMN1

Column: 12859_2021_4413_MOESM9_ESM.csv--Gene2
Genes (43): CCND1, CCNE1, CDH3, CDK1, CHEK1, CHEK2, CLDN7, ERCC1, FN1, GATA3, IGF1R, INPP4B, IRS1, KDR, MAP2K1, MAPT, MET, MRE11, MSH2, MSH6, NCOA3, PARK7, PCNA, PECAM1, PGR, PRKCA, PTEN, PTGS2, RAB25, RAD50, RAD51, RAF1, SMAD4, SRC, STMN1, SYK, TP53, TP53BP1, TSC2, VASP, XRCC1, YAP1, YBX1

Column: 12859_2021_4413_MOESM6_ESM.csv--Gene1
Caption: Oslo 2 data sets respectively. The corresponding edge lists are given in Additional files **6**  Additional file 6. List of genes with interactions in the TCGA BRCA tailored graphical lasso graph. Each row contains the name of two genes whose nodes in the tailored graphical lasso graph have an edge
Genes (106): ACACA, ACVRL1, ADAR, AKT1, ANXA1, AR, ARID1A, ASNS, ATM, AXL, BAK1, BAP1, BAX, BCL2, BCL2A1, BECN1, BID, BIRC2, BRAF, BRCA2, BRD4, CASP3, CASP8, CAV1, CCNB1, CCND1, CCNE1, CCNE2, CDH1, CDH2, CDH3, CDK1, CDKN2A, CHEK1, CHEK2, COG3, COL6A1, COPS5, CTNNB1, DIRAS3, DPP4, DVL3, EEF2, EGFR, EIF4EBP1, EIF4G1, ENY2, ERBB3, ERCC1, ESR1, ETS1, FASN, FN1, FOXM1, G6PD, GAPDH, GATA3, GATA6, GSK3A, HSPA1A, INPP4B, IRF1, IRS1, JAK2, KAT2A, KDR, KIT, LCK, MAPK1, MAPK14, MAPK9, MET, MRE11, MS4A1, MSH2, MSH6, MTOR, MYH11, NOTCH1, NRAS, NRG1, PARK7, PARP1, PCNA, PDCD4, PDK1, PECAM1, PGR, PIK3CA, PIK3R1, PRDX1, PRKCA, RAB11A, RAD50, RAD51, RB1, RBM15, RICTOR, SETD2, SMAD1, SMAD4, SNAI2, SRSF1, STMN1, TP53BP1, WWTR1

Column: 12859_2021_4413_MOESM6_ESM.csv--Gene2
Genes (109): ASNS, AXL, BAK1, BAP1, BAX, BCL2A1, BCL2L11, BID, BIRC2, BRD4, CAV1, CCNE1, CCNE2, CDH2, CDH3, CDK1, CDKN2A, CHEK1, CHEK2, COG3, COL6A1, CTNNB1, DIRAS3, DPP4, DUSP4, EGFR, EIF4EBP1, EIF4G1, ENY2, ERBB3, ERCC1, ESR1, ETS1, FASN, FN1, FOXM1, G6PD, GAPDH, GATA3, GSK3A, HSPA1A, INPP4B, IRF1, IRS1, JAK2, KAT2A, KDR, KIT, LCK, MAPK14, MAPK9, MET, MRE11, MS4A1, MSH2, MSH6, MTOR, MYH11, MYH9, NF2, NOTCH1, NRAS, NRG1, PARK7, PARP1, PCNA, PDK1, PECAM1, PGR, PIK3CA, PRDX1, PREX1, PRKAA1, PRKCA, PTEN, RAB11A, RAD50, RAD51, RB1, RBM15, RICTOR, RPS6, RPTOR, SCD, SERPINE1, SETD2, SMAD1, SMAD3, SMAD4, SNAI2, SRSF1, STK11, STMN1, SYK, TFRC, TGM1, TP53, TP53BP1, TSC1, TSC2, TUBA1B, WWTR1, XRCC1, XRCC5, YAP1, YBX1, YWHAB, YWHAE, YWHAZ

Column: 12859_2021_4413_MOESM7_ESM.csv--Gene1
Caption: data sets respectively. The corresponding edge lists are given in Additional files 6 and **7**  Additional file 7. List of genes with interactions in the Oslo 2 tailored graphical lasso graph. Each row contains the name of two genes whose nodes in the tailored graphical lasso graph have an edge
Genes (44): ANXA1, AR, BCL2, BCL2L1, BID, BIRC2, BRAF, CAV1, CCNB1, CCND1, CCNE1, CDH2, CDH3, CDK1, CHEK1, CHEK2, CLDN7, COL6A1, CTNNA1, CTNNB1, DVL3, EEF2, EIF4E, ERBB3, ERCC1, ESR1, GATA3, IGF1R, INPP4B, IRS1, MAP2K1, MAPT, MET, MRE11, MSH2, MSH6, NCOA3, PARK7, PCNA, PGR, RAB25, RAD50, RAD51, STMN1

Column: 12859_2021_4413_MOESM7_ESM.csv--Gene2
Genes (47): CAV1, CCND1, CCNE1, CDH3, CDK1, CHEK1, CHEK2, CLDN7, ERBB3, ERCC1, ESR1, FN1, GATA3, IGF1R, INPP4B, IRS1, KDR, MAP2K1, MAPT, MET, MRE11, MSH2, MSH6, NCOA3, NOTCH1, PARK7, PCNA, PECAM1, PGR, PRKCA, PTEN, PTGS2, RAB25, RAD50, RAD51, RAF1, SMAD4, SRC, STMN1, SYK, TP53, TP53BP1, TSC2, VASP, XRCC1, YAP1, YBX1

Column: 12859_2021_4413_MOESM8_ESM.csv--Gene1
Caption: we only focused on the edges that the two methods disagreed on, which constituted 2**8**  Additional file 8. List of the gene interactions in the Oslo 2 tailored graphical lasso graph that the weighted graphical lasso was not able to find. Each row contains the name of two genes whose nodes have an edge in the tailored graphical lasso graph, but not in the weighted graphical lasso graph
Genes (84): ACVRL1, ADAR, ANXA1, AR, ARID1A, ASNS, ATM, AXL, BAK1, BAX, BCL2, BCL2A1, BECN1, BID, BIRC2, BRAF, BRCA2, CAV1, CCNB1, CCND1, CCNE1, CCNE2, CDH2, CDH3, CDK1, CDKN2A, CHEK1, CHEK2, COL6A1, COPS5, CTNNB1, DIRAS3, DPP4, EEF2, EGFR, EIF4EBP1, EIF4G1, ENY2, ERBB3, ERCC1, ESR1, ETS1, FASN, FN1, FOXM1, G6PD, GAPDH, GATA3, GSK3A, INPP4B, IRF1, IRS1, JAK2, KAT2A, KDR, KIT, LCK, MAPK1, MAPK14, MAPK9, MET, MSH2, MSH6, MYH11, NOTCH1, NRG1, PARK7, PCNA, PDCD4, PDK1, PGR, PIK3CA, PIK3R1, PRDX1, PRKCA, RAD50, RAD51, RB1, RICTOR, SMAD1, SNAI2, SRSF1, STMN1, TP53BP1

Column: 12859_2021_4413_MOESM8_ESM.csv--Gene2
Genes (92): ASNS, AXL, BAK1, BAX, BCL2A1, BCL2L11, BIRC2, CAV1, CCNE1, CCNE2, CDH3, CDK1, CHEK1, CHEK2, COG3, COL6A1, DPP4, DUSP4, EGFR, EIF4EBP1, ENY2, ERBB3, ERCC1, ESR1, ETS1, FN1, FOXM1, G6PD, GAPDH, GATA3, GSK3A, INPP4B, IRF1, IRS1, JAK2, KDR, KIT, LCK, MAPK14, MAPK9, MET, MRE11, MS4A1, MSH2, MSH6, MTOR, MYH11, MYH9, NF2, NOTCH1, NRG1, PARK7, PARP1, PCNA, PDK1, PECAM1, PGR, PIK3CA, PRDX1, PREX1, PRKAA1, PRKCA, PTEN, RAB11A, RAD50, RAD51, RB1, RBM15, RICTOR, RPS6, RPTOR, SCD, SERPINE1, SETD2, SMAD1, SMAD3, SMAD4, SNAI2, SRSF1, STK11, STMN1, SYK, TFRC, TGM1, TP53BP1, TSC1, TUBA1B, WWTR1, XRCC1, YAP1, YBX1, YWHAZ
